Source: Rummagene, which extracts columns of genes from supplementary tables. Genes are given as human symbols even where the study used another organism, and not in the table's order.

Genes (20): HNRNPDL, EFTUD2, SNRNP70, PRDX1, RBMX, PPIG, SRSF9, HNRNPAB, SRRM1, SRSF4, SRSF7, SAFB, NUP210, SRSF3, HNRNPA3, ACIN1, HNRNPL, RAB10, BAG2, HNRNPA0
Column: SC-OLF-D6SC02559E-s004.xlsx-Table_S4-Gene_Symbol; SC-017-D6SC02559E-s004.xlsx-Table_S4-Gene_Symbol

Paper: PMC13584319
